Paper: PMC8148648 (part 1 of 2)
Gene lists read by software from the paper's tables and supplementary files (Rummagene). Names were converted to human gene symbols, whatever the organism studied; row order is not kept.

Column: NIHMS1688158-supplement-Supplementary_Table_9.xlsx-Table_S8-RPS2-cluster_gene_symbols
Caption: and S4. Differential edit and gene expression data are available in Supplemental Tables S3, S5–**S9**
Genes (99): H3-3A, RPL13A, RPL23A, PPIA, BTF3, HINT1, RPL10A, RPS18, TMSB10, PPP1R14B, RPS12, H2AZ1, RPS27, RPS27A, ATP5F1E, RPLP1, RPL38, RPL35A, HSPE1, RPL7, RPL35, EEF1B2, RPL23, RPS21, GNAS, C1QBP, EEF1A1, RACK1, GSTP1, PFN1, CKB, RPL39, RPLP2, RPS20, RPL30, RPSA, RAN, RPS15A, NPM1, RPS11, ACTG1, RPL6, RPS3A, RPS25, RPL28, RPS14, CHCHD2, RPL27, BEX3, RPS4X, COX7C, UBA52, RPL8, RPS7, RPL34, SLC25A5, RPL37A, UQCRH, RPL5, TXN, COX6A1, RPS3, EIF4A1, RPL7A, RPS23, RPS5, RPS9, RPL21, RPS17, RPL24, RPL15, ATP5MC3, RPL9, RPL36, RPS2, MIF, PTMA, RPS29, FTH1, RPS6, PRDX1, LDHB, HSP90AA1, RPL37, RPS8, GAPDH, RPS24, RPL22, RPL12, RPL19, COXFA4, RPL11, RPL26, RPS16, TPT1, NACA, RPS13, UBB, RPL3

Column: NIHMS1688158-supplement-Supplementary_Table_9.xlsx-Table_S8-RBFOX2-cluster_gene_symbols
Caption: and S4. Differential edit and gene expression data are available in Supplemental Tables S3, S5–**S9**
Genes (100): DDT, COX7C, EEF1A1, MARCKSL1, STMN1, RPS25, GABARAP, RPL9, BEX3, CKB, SEC11A, DYNLL1, OAZ1, TPT1, SNRPB, ERH, FTH1, COXFA4, NEDD8, ATP5MC3, CKS2, EIF5A, PTGES3, CFL1, LDHB, H3-3A, PFN1, RPL30, HINT1, ARPC3, C1QBP, PRDX1, TMSB10, SET, HNRNPA1, HSP90AA1, GNAS, CLTA, SLC25A5, TUBB, PSMA1, CSTB, TPI1, CYCS, HNRNPC, CHCHD2, SRP9, RPL23, TOMM5, TOMM6, ATP5MJ, RAN, SUMO2, LDHA, SRSF9, HMGN2, HMGN3, PPA1, ARF5, UBB, SNRPE, GTF2H5, RPL41, PSMA2, H3-3B, UQCR10, ACTG1, HNRNPH1, UQCRH, PCLAF, H2AZ1, HNRNPA2B1, CALM2, SUB1, SKP1, SERF2, PEBP1, HMGB1, TXN, ACTB, RPL7, SLC25A3, YWHAE, SOD1, HSP90AB1, BTF3, BANF1, HMGN1, PCBP2, COX6A1, PTMA, NUCLEOLIN, B2M, RANBP1, RPL34, PPIA, SPCS1, NPM1, SRP14, YBX1

Column: NIHMS1688158-supplement-Supplementary_Table_9.xlsx-Table_S8-TIA1-cluster_gene_symbols
Caption: and S4. Differential edit and gene expression data are available in Supplemental Tables S3, S5–**S9**
Genes (98): CHCHD2, COX6A1, HMGB1, RPS27A, RPL7, UBB, RPS3A, CFL1, HNRNPH1, RPS25, HMGB2, PFN1, PCBP2, CKS1B, RPS23, RPS8, PPA1, RPL24, PTMA, HNRNPC, RPL18, RPL27, CALM2, CKS2, H2AZ1, GABARAP, PSMA2, RPLP1, GNAS, NACA, RPS7, RPL23, TPT1, PRDX1, YWHAE, LDHA, ACTG1, NPM1, RPS29, RPS17, RPL30, STMN1, MYC, SERF2, SEC11A, RPL26, EIF4A1, RPS15A, CKB, RPS13, HINT1, RPL11, FTH1, RPL9, RPS18, RPL39, EEF1A1, SLC25A3, RPS2, COX7C, RPL37A, H3-3B, TOMM5, RPL3, RPL8, BEX3, RPL41, RPS16, TPI1, RPS24, LDHB, DDT, RPL34, RPL6, RPL5, RAN, MRPS24, RPS11, RPL15, TSC22D3, RPL23A, SLC25A5, HSP90AA1, ACTB, TMSB10, RPS14, EEF2, VIM, RPL7A, PPIA, YBX1, RPS4X, RPL10A, UQCRH, TXN, RPL35A, RPL22, BTF3

Column: NIHMS1688158-supplement-Supplementary_Table_5.xlsx-control-STAMP_APA_isoforms-Gene
Caption: sequencing. We observed differential isoform editing signatures for RBFOX2-STAMP compared to control-STAMP (Figure S3A, **Table S5**)
Genes (1855): NOAZFP, RPF2, ARMCX3, KDM5C, STX7, USP3, RUNDC1, BANP, ZNF143, DEPDC1, FBXO28, U2AF1, DSTYK, BTN2A2, C1GALT1, DRAM2, MYH9, ARHGEF2, KPNA1, VASH2, ILF3, PGM3, SGMS1, MYNN, NCAPD2, SRSF10, PSMD1, MED14, MGAT2, ARG2, UBE2D3, ZC3H14, PIGK, IGF2BP2, UTP15, SUZ12, LNPK, PKNOX1, ID2, C9orf78, TDG, DYNC1LI1, PHYH, PRMT6, NEFL, PNN, RIF1, LUC7L, GDE1, RBM41, CUL4A, MRM2, SPPL2B, DYRK2, MKI67, NET1, PGRMC2, DDX46, PNRC2, SNRNP40, MAPKAPK5, CCDC25, LIMA1, KREMEN1, ARIH1, WIPI2, PDZD8, CPSF2, RBM28, HNRNPC, ADNP, FBXW11, XXYLT1, RBM23, NEK6, CSNK1G3, UGDH, HEMK2, PDK3, RIOK1, IFT80, PCGF5, PPP6C, TMEM39A, AGGF1, CDIP1, FDX1, RPN1, SDHC, TMTC3, ZNF74, NOL8, GPATCH1, PARP6, RNASEH2A, NOL7, TMED9, TMEM237, BRCC3, DCAF7, COG5, SLF2, VEZF1, SLC25A13, TXNDC12, NUP62, CPOX, SLC36A4, SLC7A1, C10orf88, XPO6, IDH2, RETREG2, TUBB, CCDC86, KDM5B, EIF2AK1, NUS1, SREK1, PRXL2A, ASB13, LZTFL1, LRBA, TIMM50, TUBB2B, EIF1AX, LARP4B, EIF4G3, PTER, DNM1L, AZI2, AP5M1, KCTD10, NUCLEOLIN, RAB3IP, BTAF1, NOL11, BNIP2, CENPV, BRPF1, PHKA2, B4GALT4, EARS2, RPS15A, FAM120AOS, THUMPD1, BLOC1S6, RSU1, DIAPH1, PA2G4, FBXO22, TLK1, RNF149, SUMO1, VPS11, THNSL1, TP53BP2, SLC35A3, CFL2, REV3L, PAIP2, ANKRD13C, CSNK1A1, HSP90AB1, ARMC8, BCL2L13, DBNL, COPS2, OTUD4, GABRB3, TANGO6, UACA, PPP4R3B, GATAD2A, MTNAP1, IKBKG, CLTC, MRPL4, SOAT1, CTNNA1, ADSL, ZNF468, PHACTR4, SLC30A5, ETNK1, ASPH, PHF20L1, GLTP, ATRX, NCBP3, PLEKHA8, MECR, ERI1, MT-CO1, N4BP2L2, SLC11A2, CHURC1, PBK, TOPBP1, RRP15, PHIP, GPT2, PRIM1, STK25, QRSL1, OSBPL3, ARL17B, USP9X, MTO1, KRIT1, LEPROT, BMI1, NUB1, UGT8, CLASP2, MAP3K7, VRK2, PAPSS1, RARS2, AK4, SNX6, ZFP1, ZCCHC17, SLC35H1, RBM19, DNAJC10, SAPCD2, LRPPRC, C6orf120, C5orf22, COPG1, SCML1, CEP43, CHN1, POLR3G, RCHY1, STC2, GNS, TIPRL, PNPO, MON2, CUL1, OGT, IKBKB, TSFM, BAG1, PRRC2C, TYW3, MED4, PPP1R2, MTREX, ERP44, NKIRAS2, DYNC1LI2, FRAT2, EXOSC9, RTN4, ECD, STAT5B, SPOUT1, PPIA, ATP6V0A2, CEPT1, CDC20, NARS2, CDK4, NUP160, GCLM, PDK1, MFF, ELOA, MOXD1, ODR4, UBL4A, PSMD8, TPT1, SLC2A1, B3GLCT, PPP1CB, FGFR1OP2, PKN2, ESYT2, HAUS6, ABHD2, PAFAH1B2, FUBP1, CSTF1, UGCG, NUP98, SFMBT1, ZNF394, USP30, SCRN1, STAU2, ACAD9, SLC33A1, PPIF, IFT74, TMEM184C, YBX3, GTF3C4, TSPAN6, FCF1, CYB5R3, AZIN1, SMIM15, GOLGB1, USP14, TMEM43, TMBIM6, BLOC1S5, DDX21, AP4B1, SHPRH, SUDS3, CREBZF, POLQ, RPE, RAB1A, FARP2, GPATCH8, CCDC47, RPUSD4, AFG3L2, IDH3A, SH3GLB1, TAB2, RRP7A, PTBP1, PHB1, RPL13A, METTL2B, HUWE1, ENDOD1, ATP2A2, PBDC1, ADK, STK3, AMDHD2, PPP4R1, GNPTAB, RAD23A, MRPL45, DPP9, TRUB2, CACUL1, RBM26, LZIC, NSD1, GTPBP1, NUP133, ICE2, FAM199X, FAM217B, PNO1, DIAPH2, STRADB, KCTD9, TUT4, HMGCR, AARS1, SNN, PDLIM5, SET, TMEM185B, SESN2, AFDN, DDHD1, ARL14EP, FPGT, VAC14, RANBP6, ANGEL2, STXBP3, TPM4, TIPIN, PPIE, CAMK2D, KCTD7, PNISR, ITCH, MRC2, AGK, TCTN3, BFAR, USP10, ZNF292, HSD17B4, USP7, IMPACT, MARK1, TENT2, PRPSAP2, BAIAP2L1, SLC29A1, ZNF639, FAF2, PABPC4, NKTR, SRSF8, CCAR1, OCLN, ATP5MC3, CASP2, ARHGEF39, PSMD10, PROSER1, HEATR6, CERS6, KLHL20, ZDHHC9, GALNT7, PARP4, TCAF1, MTRF1L, KIF2A, PSME3IP1, LRP6, RANBP1, KIF11, SLC25A46, MYO1B, ZNF518B, SCCPDH, PLOD2, ATP6V1A, ZCCHC8, SNAP23, ANP32E, MKRN2, TSPAN13, EIF2AK2, PIGN, TMEM192, FIP1L1, CCDC138, BICD2, FECH, RLIG1, LSG1, SRSF5, SBF1, RBBP6, CEP70, CHRAC1, DERL2, LETM1, BET1L, KDELR2, CCT4, ZNF266, IVNS1ABP, AIRIM, GATA2, PPP6R3, PTPRA, VTI1A, CKAP4, FANCA, CAPZA2, WDR13, MEF2A, CTBP2, RCBTB1, REV1, PALLD, RAD18, IRS4, POLR2E, RFK, SLC35D1, HMGB1, RNF216, NDUFAF4, CDV3, GSPT1, PRKAB2, ING5, FDFT1, NETO2, POMT2, GBE1, AK2, DARS1, DNAJC5, APP, TFAM, TIA1, SKP1, FUCA2, KRAS, PLIN3, KCTD12, MACROH2A2, ENSA, ZMYM2, MFN1, PHAF1, CDK5RAP2, FAM171A1, CHMP7, UQCRC2, TOPORS, TRA2A, DTYMK, MED13, SLC25A6, UQCRFS1, C5orf24, ZFX, FRMD6, RNF40, RND3, TTC33, ARF1, MESD, GUCY1B1, LSM14A, WDR1, RECQL, CHST12, DCAF8, KIAA0319L, SAR1B, ASF1A, TIMP3, EIF2D, UBE2G2, DNAJC18, EIF4EBP2, HIBCH, MAT2B, DNAAF5, PSAP, CREB1, SIN3A, GORASP2, UHMK1, TRAPPC8, STT3B, AIMP1, SETD7, UFM1, URB2, STX12, CNOT7, SPCS2, AHCTF1, TUT7, RCC2, FAM241A, MPHOSPH10, MT-ND5, TCF19, RBM8A, PDE9A, KBTBD7, CSK, TBCCD1, CDC42EP4, USO1, DONSON, SERBP1, RASEF, TNRC6B, GIT2, RPA3, EHD4, CD47, PRMT7, TFDP2, ATG4B, BCAP29, ALDH5A1, DNAJC7, OSBPL2, POLR3H, ATP11B, LSM4, PRDM4, TMCO1, ARL2BP, LRRC58, GMNN, NUSAP1, MOGS, ATAD1, SUV39H2, GOLGA4, DDX3X, TAF2, PPM1D, PIAS1, ALCAM, ETS2, ANKFY1, APBA2, CCNE2, WDR36, ADD1, KPNA5, GNAI1, CEP170, UBE2H, EXOC5, UBE2N, CCDC137, AGBL5, NDFIP2, DCAF5, KIF18A, SHQ1, TMEM260, NMD3, TMPO, GPR107, WDR76, HOXA9, PHF23, STX6, DHTKD1, ZNF24, ELL2, WAPL, HSDL1, E2F3, CCNB1, NUDC, TCOF1, LARP4, MFSD8, HDHD5, SCAMP1, SAMHD1, SDHB, DCBLD2, ANP32A, TATDN3, LYPLAL1, ZKSCAN1, MAPK1IP1L, CPSF7, ITFG1, JUN, OSBPL8, NUP214, ZNF354A, ELAVL2, MFAP1, ZNF207, WASHC2C, KDM4A, GALNT1, ACTR3, CHORDC1, SORT1, MED29, ERCC2, AP1G1, HSPH1, DDX42, ACTR8, RAC1, SACK1D, RNF138, OXR1, ACP6, SSR3, SLC25A38, PKMYT1, NUP88, SETD3, WAC, DDX27, MYO10, EPHA7, VDAC2, KIFC1, FYTTD1, RRM1, PRPF38A, FAM220A, NUP50, GRSF1, RAD1, COPB1, IL10RB, KPNA6, BBX, SLU7, TMEM59, TIAL1, SIX1, GID8, DNAJA1, COA5, FBXO44, DNAJB9, DIS3, GTF3C3, AP3S2, ZNG1B, ZMYND11, CMTM3, USP47, CKAP2, DHRS7, KIF7, PHAX, BRCA1, KCTD3, FASTKD2, METTL14, ZFP91, PRPF38B, SLC17A5, ACP1, C11orf24, BSDC1, SLC39A6, UBE2G1, CISD2, GFPT1, SLC66A1, DARS2, TMEM41B, CNN3, BLM, H3-3A, IPO13, SLC31A1, NUP62CL, GSE1, RBM17, CDC73, SEC22C, PTP4A1, WDR82, NDUFA9, EFNB1, AFG2B, PEX10, SLC4A1AP, GOLGA1, TJP1, RECQL5, FEM1B, HP1BP3, IPO9, RAB35, LMBR1, CTNND1, HBP1, SEC23IP, RAB11A, HMGB3, PRKAA1, SNX27, TDP1, U2SURP, RBM15B, UCHL5, ARPC2, WDR45, RASA2, TSR1, GINS3, ZWINT, LEMD2, YME1L1, IQCB1, VEZT, QRICH1, SRSF3, TTPAL, GLG1, RBSN, KAT6B, TRMT6, INPPL1, SENP6, LARP6, RHOBTB3, ATF6, MED1, LGR4, TARBP1, MAP7D3, ATXN2, HEXIM1, ATL2, TPBG, GGPS1, SLC16A2, TNPO3, NUDT21, CABLES1, HACD3, PDCD6IP, DIS3L, CYB561, AGL, CDCA7, USP46, NEK4, LANCL2, ZMYM4, MCMBP, MAP4, ZNF37A, SSR1, OSBPL9, H3-3B, SOCS6, EML4, MAGT1, MTDH, GRPEL1, ASB6, DCAF13, FAM222B, ARL8B, PDS5A, SERINC3, DPH5, HNRNPA2B1, MAP2K4, CTH, SNAPC3, RBBP5, RHOT2, PRKX, PGS1, SHCBP1, RFC5, DUSP22, PBRM1, COPS4, UBR2, RUSF1, ODF2, NIT1, EZR, RNF13, TARS2, WDR35, RAB4A, CEBPZ, ARID1B, TMEM170A, TTC17, GCLC, F2R, IQGAP1, PRKCI, UTP25, NR2F2, SPTLC2, TTF2, RMP64, ZNF791, ARPP19, CDCA2, NUTF2, POGLUT3, ARFGAP3, ARL5B, B4GALT5, NFIA, POLR3C, GNA13, SNRNP48, HSD17B12, SURF6, NUDT5, ORMDL1, HNRNPK, SLC6A15, MAGOHB, GPI, ZPR1, LAMC1, CPSF6, KPNA3, ZNF800, IKBIP, MTMR2, GTPBP3, GTF2H1, RITA1, FXR1, VAPB, AIDA, RPL15, DIAPH3, GGA3, COMMD8, WNK1, AGTPBP1, UBE2K, BRD7, NBN, CD2AP, EPS8, TRAF7, CHTOP, CIP2A, TMEM248, MTMR6, PSME3, LIMS1, CHMP2B, PDHB, MAPK1, ALDH9A1, FBXW2, ADAMTS1, DTNA, RMND5A, REST, MRS2, ATL3, ARL6, TOE1, CDT1, RNF14, ALDH3A2, IREB2, DICER1, USP22, PSMA7, DSC2, CDC27, SDC1, CALCOCO2, LITAF, CLCC1, DNM2, TBC1D20, PUS7, TASOR, ARLN, MAEA, MYH10, ITM2B, CCNT2, CEP57, TOP2A, PUM2, RRM2B, RTCA, COMMD2, ACSL3, E2F6, MED23, IFRD2, ERGIC1, CWC27, PCF11, EIF4E, SMARCA4, ZRANB2, PEBP1, GPR180, TMEM38B, GAPVD1, CSDE1, SWAP70, PKP2, RTL10, SART3, SKA3, SERPINB1, DEDD, PI4KA, TMED4, CNIH1, PASK, ABCD3, RBFOX2, TRIM25, MRPL19, GPD2, PDK2, ETF1, UCK1, HSPA9, DKC1, SLC1A4, RAB23, METTL16, C6orf89, SEC14L1, FNDC3A, SMARCC1, TFDP1, DSG2, CTPS2, POP1, TMEM33, FAM114A2, CDK12, MECP2, APC, QKI, ERLEC1, UTP11, MED21, MIA3, SCMH1, CCDC93, SHMT2, IGF2BP3, PPP6R2, CENPF, PRKRA, GABPA, TMEM184B, RB1CC1, ME2, SON, JTB, LZTR1, GDAP1, HACE1, APPL1, PNMA1, CDK20, CCNI, WBP2, RAD51, GPX8, NFATC2IP, MRPL3, ABHD17B, SNAP29, TRIM45, FAM3C, DDI2, UTP3, CPT2, PHKB, RNF2, RC3H2, PAFAH1B1, NAF1, EIF2S3, GFM1, METTL9, COX19, CEP120, PMPCB, USP32, ERO1A, CAPZB, NOB1, ARL5A, LAMTOR3, EIF2S2, DZIP1, CERK, HNRNPH3, ADO, PRR14L, PSMD12, CLIC4, NOP14, MPRIP, NPAT, TARDBP, TBC1D15, STRBP, SDC2, TSNAX, TBC1D23, RHEB, MTAP, CHD2, ABCF2, PAK1IP1, ACO2, MXI1, PGP, ST13, RIOK2, DGCR8, STAT1, ANKLE2, RIPK2, ZNF503, USP42, CTDSPL2, GOSR2, MAP7, DSN1, KRI1, GTSE1, SLC71A1, RPL23A, RNGTT, FBXO3, CDK1, CIAO1, TMOD3, PWP2, RPN2, ACO1, AMZ2, HSPA4L, PNPLA8, BCAT1, SEC22B, COPS6, SEC62, TLE4, KHDRBS1, CGGBP1, SRSF11, GOLIM4, PRELID1, TOR1A, PTPN1, RMND5B, NAA30, ANP32B, RUMY4, VPS36, AKAP17A, ALG2, METTL15, AP2B1, ZNF202, ZNF629, ANK3, MFAP3, SOX4, VKORC1L1, PCGF3, ECPAS, RAD50, PCNT, PDE12, REPS1, L3MBTL3, PPIL4, RBMS1, GPBP1L1, ME1, WDR44, MTG2, WDR41, RFWD3, WDR48, CDKN2AIP, PGBD1, ARL17A, TAF1C, RPL37, CCNF, TUBD1, MRPS14, HNRNPA1, CRKL, EFCAB14, RPS6KB1, CAAP1, MPHOSPH9, SERF2, ASTE1, SREBF2, RAB7A, WDR73, THOC2, CANX, DHX34, IDS, CAMKK2, MGA, APTX, TPP2, SPART, HNRNPDL, BNIP3, MPI, STX16, SRBD1, ZNF783, AKAP12, CPNE3, EIF3A, MSMO1, SAYSD1, CNOT10, PEX19, IPO5, PDIA5, ABI2, KIAA0586, GATB, ASF1B, UBE2D1, SMAD5, NIFK, OTUB1, RALB, CLP1, PYGB, ADI1, FKBP5, DNASE2, MCM10, ADAM10, FAR2, EIF5, ACTN1, VRK1, APPBP2, KDM6A, PPTC7, ZNF324, TMEM181, ARMC10, TYRO3, SEC31A, INTS7, RPL13, GGA2, ECE1, UBAP2L, BAG5, TTC39A, HSDL2, PLEKHA1, ASPM, HNRNPU, GCFC2, ZNF3, BEX4, HOXD13, ABCB7, F11R, PGAP4, PRELID3B, PLRG1, GRK6, PRKCD, GBA1, PLPBP, UBE4B, CDC25C, RBM33, SLC16A9, TMX3, PBX3, NIPA2, SF3A3, NT5C3B, CSNK2A1, FNBP1, ZNF747, EIF3H, PPP1CC, RALGDS, BAZ1B, NFE2L1, UBA6, APH1A, PPP4R3A, FBXO42, RAP2B, PAK1, ADSS2, DLD, MRPL42, FAM120A, ATP2C1, STAG1, CHAF1A, UGGT1, ATPAF1, NNT, ZNF346, HYCC1, STOM, MAPKAP1, PRKAR2A, EXOSC2, ZWILCH, SLC35A1, DDRGK1, CRLS1, GPN1, OAZ1, UIMC1, FZD6, RBM12B, MIMS2, MBD1, SMARCA5, TBL1XR1, TUB, AKAP11, WDR4, SLC44A2, POLR1B, LARS1, NOM1, OPN3, VCL, EIF3E, MOCS2, POLR3E, XPC, TIMM21, NUP54, INTS4, FASN, SOD1, TBX3, PCYOX1, TNPO1, CCNL2, CPD, ID4, PPP2R1B, ZNF480, NXPE3, ETAA1, CCNT1, CNOT6, DROSHA, GK, FANCI, SETD6, IDE, CNBP, LMO4, QDPR, XPO5, TMEM245, CTSC, FAM120B, SEC23B, CCDC66, ATAD2, RAD23B, C19orf12, PCMTD2, SAP30BP, SPEN, CRBN, TMEM183A, RAB18, ELP3, USP13, EIF2S1, BIRC5, FH, GALNT2, COPA, LRRFIP2, MIS18BP1, NUP155, CDC50A, MCPH1, UBE2V2, PPP1R14C, ARF6, CTR9, LONP2, ARMH3, P3H4, ZNG1E, ANXA7, JARID2, KCTD20, FAM234A, SCAF4, ANKRD11, CSTF2T, MIB1, LUC7L3, SCYL2, TXNIP, ABT1, FAM50A, RAB11FIP1, SMARCAL1, PTGES3, DNASE1L1, ATF1, FMR1, ERO1B, COPS7B, CAP1, ICMT, POFUT1, OSBPL6, SLC30A7, STK38L, CCDC8, POLR3B, CRTAP, AP1S2, MAK16, SRI, GPBP1, RBM12, IL27RA, TRIQK, EIF2B3, NFE2L2, CACYBP, RPL22, USP38, BKGD, PDCD2, TGFBR3, LPGAT1, MAP3K20, METTL2A, RLIM, ZNF195, COX15, TEX2, YWHAE, PRKAA2, MTR, ZBTB21, NAMPT, PIK3C2A, NVL, RIOK3, TMEM131L, IRF2BP2, TRIM33, SIKE1, SRSF6, GTF2F1, BTF3L4, NOA1, OGDH, MSTO1, POGZ, ZNF322, MRPS9, PAPOLA, CCT6A, TNKS2, SEC24A, RPP25, PUM1, NBPF15, CLINT1, DCAF1, ZBTB1, YTHDC2, THRAP3, POLDIP2, RANBP2, PIGX, ALAS1, NIP7, XRCC5, SRSF4, UBR5, ISG20L2, SF3B3, SSX2IP, SLC33A2, MTMR3, AKAP1, TTK, RPL7L1, RHOB, MAVS, RNF11, PHF3, ALG11, CCNL1, MCM4, SMYD4, PMS2, LRIF1, SNX5, SRP68, ATG4C, UBE3C, MEAF6, LDLRAD3, MYO19, ARHGAP11A, CYRIB, TUG1, TBL1X, TXNRD1, VTA1, ELOVL4, PPP2R5C, ZNF48, CREB3, YIPF5, ZNF451, POLR2H, RAB3GAP1, CAND1, ADD3, CCNA2, XPR1, HNRNPA3, NCBP1, CES2, POLR1D, ACVR2A, ARL6IP5, PLK4, PNPT1, MTHFD2, GNAS, MRPS34, DLAT, DAZAP1, CIAPIN1, SGSM3, PAWR, BBS4, BCCIP, CDS2, RCCD1, EIF1, NBPF1, LRRC8B, COG7, CHEK1, IMPA1, PTPRF, DTL, PGM2, MRRF, KLF10, PRRC2B, BTRC, TAF9, GLOD4, CUL3, ZNHIT6, GTF2I, PWP1, RFC1, STK16, KIAA1586, CAPRIN1, EYA3, KATNBL1, DPYSL5, STAMBP, ANLN, KLF5, LIN7C, CLCN3, BACH1, NIT2, DNAJA3, HMCES, TUBGCP4, CELF1, PCM1, IFT56, IL13RA1, PPIG, TMX4, UBQLN1, MAPK6, HUS1, OTUD5, UBE2J1, GPSM2, DDX18, REEP1, PSPH, SIPA1L1, PSIP1, GART, SEPHS2, USPL1, SCD, CWC22, GLMN, ABCE1, ZNF706, SLC30A9, PDHA1, SLC2A8, GEMIN5, FKBP3, GPAM, ASNSD1, USP11, AVL9, TM2D2, TMX1, SNX9, DCAF11, UBE2L3, ARL6IP6, EIF4A2, CNOT1, NT5C2, UBE2V1, HMG20A, HSPA14, TAF3, GNG12, PI4K2A, LRRC1, BORA, WDR43, DYNC2H1, EWSR1, SNU13, SMARCA1, CLN5, RSRC2, EHMT1, EXOG, NOC4L, YWHAZ, RRM2, ZHX1, MAP4K5, LARP1, SQLE, NIPAL3, SLC19A1, CDK16, PIKFYVE, DYM, TM9SF3, ANKRD49, VPS33A, STARD3NL, NBR1, GMCL1, MPP2, ZNF770, GCC2, NDUFAF7, MRFAP1L1, RBMXL1, ZMPSTE24, SEC61A2, NLE1, DSTN, SH3BGRL2, TULP3, DNAJA2, FEM1C, KYAT3, CCT5, SMC2, ALG1, IVD, SCFD1, FBXO7, GOPC, DCAF10, UBL3, SRSF7, ANKRD28, ABI1, AMOT, AMOTL1, CWF19L1, LAMP1, RSL1D1, PNP, RALGPS2, BRI3BP, G2E3, IPO7, TMEM263, GORASP1, ZNF280C, PGD, CD59, AGA, ARMC1, ALDH7A1, VANGL1, SPOP, PIGO, FGFR1, TNPO2, MMUT, AP3M1, UBXN4, RABL6, UBA5, ADGRL2, MARK3, NKRF, DFFA, SNX3, HEXA, SYAP1, STX2, PPP2R2A, HNRNPLL, TNIK, RPS23, ASRGL1, PSMF1, GATC, NXF1, SLC47A1, PDCD11, PPP2R5E, MIMS1, UBE2I, FAR1, SFPQ, YWHAQ, NLN, SERP1, ORC4, NF2, NDC1, NSD2, UBAP1, RABEP1, CMTM6, GPR75-ASB3, PAPOLG, TRAPPC13, ZNG1A, ATP6V1D, WDHD1, NAP1L1, MIER1, MRPL35, SESTD1, CAST, RNF41, SPRTN, ZYG11B, MRAS, SLBP, SELENOT, BRAP, NDRG4, PAIP1, KPNB1, MIOS, LIN52, CDH2, HIF1AN, DEGS1, MDH2, SPAG9, HACD2, ADH5, ZNF33B, TMEM106B, FAM204A, YWHAB, MRTO4, SERAC1, CDC6, ATP6V1C1, ZNF398, FMC1-LUC7L2, DDOST, SRPRB, VAPA, BAZ2A, MRPS22, WWTR1, CAPZA1, JKAMP, ORC2, DUT, MRPL15, AKIRIN2, TXNDC9, RIOX2, TM7SF3, USP28, HNRNPA0, YTHDF3, ADD2, METTL13, CSNK1D, PSEN1, SLC25A32, TMED8, CYCS, LRIG3, PPRC1, UBAP2, SMARCD1, CCDC142, RAB2A, RAB10, PICALM, DBN1, DLC1, VCP, OGFOD1, CAP2, TBC1D9B, EXOC2, IFRD1, OXNAD1, ASCC3, STMP1, ZC3H18, MID1IP1, UNKL, MBOAT2, AASS, OSER1, MID2, HAUS5, STAU1, SYNCRIP, RAN, RFT1, NEFM, LEMD3, AURKA, ZC3H13, RBM7, PDIA6, MAU2, MYCBP2, TRMT1L, SUPT20H, ZNF644, ATG13, OPA1, NPEPPS, YY1, AQR, HNRNPL, ELP2, RAB8A, IKZF5, PSMD7, THUMPD3, MRPS25, XPOT, LIG3, WDR55, EXT2, RBM18

Column: NIHMS1688158-supplement-Supplementary_Table_5.xlsx-RBFOX2-STAMP_APA_isoforms-Gene
Caption: sequencing. We observed differential isoform editing signatures for RBFOX2-STAMP compared to control-STAMP (Figure S3A, **Table S5**)
Genes (1587): PINK1, NDFIP2, KDM5B, MECR, COG5, DHTKD1, LETM1, SACK1D, PAPSS1, NKAPD1, ABCF2, FEN1, TPCN2, RLIM, PPP1R2, SELENOT, GIT2, VRK1, MTR, FAM120A, NEK6, SIX1, SUPT20H, FBXW11, DDOST, PARP6, PNRC2, CCT5, NTMT1, STK25, SETX, RRP7A, AHRR, YWHAB, ATP6V1D, PPRC1, HLTF, TAF1C, TIAL1, TPT1, SRSF10, MIS18A, MAZ, FCF1, SCAF4, TASOR2, BMI1, IGF2BP1, UBQLN1, SLC19A1, UIMC1, PPIL2, WDR43, CEP68, CDK16, BRK1, MCMBP, CLP1, TTC17, PHACTR4, YME1L1, SSR1, H3-3A, CAND1, MRPL3, PLSCR1, NFE2L1, EXT2, ITM2B, GEMIN5, TYW3, NFIA, PTBP1, SEC61A2, PSME3IP1, EXOC5, MT-ND5, SLC31A1, PRPF38A, PHF23, SRP68, BAG1, RALGDS, DYNC1LI2, MED29, ADAR, MARK3, LAMC1, TAF2, MAP2K4, AZIN1, UBA5, CRLS1, AMZ2, PDK1, STX12, ATG13, SURF6, NAA30, FUBP1, PBX3, DKC1, KANSL1, ANAPC1, SNX4, OFD1, GCLM, ZMYM4, BSDC1, ARMCX3, CCT6A, ODR4, ZFAND3, SNX5, MTF2, RAB1A, GABPA, WDR45, CAPZA2, AQR, TDG, HOXD13, ACTR8, HMG20A, RACK1, GCC2, BANP, PRRC2C, SGPL1, CDV3, AP1G1, SPAG9, ADSS2, ADI1, TCTN3, SENP6, EIF2S3, PEX10, EFCAB14, TTPAL, PSMD8, PPP1R15B, DNAJA2, CHMP2B, SRSF11, TOE1, GINS4, FECH, GRK6, TBCCD1, PUM2, SHCBP1, TMED9, SERP1, MAK16, ATG4C, NEFM, ASF1B, ENSA, DDRGK1, IPO5, SLC25A46, ESYT2, FAM50A, DLX1, LMAN2, SON, CPSF7, ADD1, POLR3B, MAPK6, HNRNPL, ASPH, JTB, PHKB, GFPT1, GART, CLCC1, SLC11A2, BIRC5, GTF3C4, GINM1, CCDC14, TFDP1, PAICS, PABPC4, F11R, NDUFAF7, AGPAT5, LARP1, NUTF2, GFM1, TOPBP1, ATP2C1, NETO2, VANGL1, CTNND1, ZNF346, RAB3IP, MIOS, SLC36A4, ARL8B, CALM1, RPF2, RBM19, GOLGA1, TTF2, ADNP, PHB1, LIG3, APBA2, PBDC1, EIF2B3, STX7, PGD, PMPCB, OSBPL8, GPATCH4, NAXE, ERGIC2, TOR1A, SLC35D1, PAK1IP1, LRRC8B, NUP155, XPOT, RIF1, GRPEL1, MESD, NSUN4, TPMT, CD59, SMARCA4, BAG5, ACP6, PPM1B, KIAA0319L, GOLIM4, TRAF4, BAZ2A, EHMT1, RANBP3, CEP57, SCD, SSR3, APC, NARS2, MYO19, GATA2, TNPO2, BRCC3, USP22, HIF1AN, LRRC8A, ANLN, EIF4G1, COPS7B, USP47, CDC73, ADSL, ATL3, FBXO22, PDXK, PDCD6IP, PTP4A2, UBE4B, DIS3, CCDC25, CIP2A, GPR180, OPA1, SRSF5, STMP1, DZIP1, SMAD5, PRKAR2A, EHD4, ZYG11B, TULP3, CCNT1, RCC2, ZPR1, MYO1B, HNRNPA0, EEF1E1, TUBGCP4, CCDC137, TOPORS, AZI2, LIN7C, DNAJC5, YIPF5, LONP2, WASHC2C, GOLGA4, TXNRD1, ASNSD1, PTPRA, HNRNPU, BLM, IL27RA, GPN1, HSD17B4, SESN2, RAC1, TMEM245, NIPA2, ELL2, RPN2, GSE1, PRXL2A, TFAM, KPNA1, GPATCH8, MAP7, GTPBP1, HSD17B12, ACOX1, ATP6V1A, RASEF, SGO2, GNG12, MYCBP2, UBE2G1, ARL17A, RBBP6, RPL7L1, KIFC1, RNASEH2A, POLR1D, PTPDC1, ARLN, TMEM263, SNAP23, UBE2L3, GGPS1, RNF13, PTCD3, PPP6R2, FANCI, ALCAM, RBM26, SRSF7, PRMT6, GLOD4, ARF1, HMGB3, VTA1, ID4, TCF19, RBFOX2, PRRC1, NUP107, SEC23B, THAP11, TMEM43, DLAT, NUS1, ATP5MC3, TM7SF3, NOP58, MOXD1, INTS7, TNPO3, HNRNPC, KHDRBS1, ALDH5A1, PDK3, SPOP, NVL, CRNKL1, EPS8, RIOK1, MKI67, PPP4R3A, ISCA2, RNF11, MRPL45, ARMC1, RSRC2, ABCE1, STX2, RBM33, ECPAS, HNRNPDL, ILF3, RRM1, ZNF322, PNISR, IVD, CORO1C, RAD54L2, SCML1, VKORC1L1, MAVS, SEC22B, GATAD2A, ZNF3, FBXO3, ATRX, ORMDL1, TBCD, CFL2, SETD7, GTF2H1, TUBB, SEC62, MED14, CIAPIN1, HSP90AB1, CCNB1, CCNI, COPA, TPBG, PKNOX1, PDHA1, RMND5A, U2AF1, SLC44A2, HMGB1, BCCIP, COX15, CRTAP, NOC4L, RPS6KB1, BTF3L4, FMR1, HINFP, EIF4G3, GORASP2, CAPRIN1, BLOC1S6, KRAS, GOT1, MEF2A, TMEM183A, SUZ12, UBL4A, FUCA1, ANKRD49, EXOSC9, RCHY1, POLQ, CAPZB, DNAJC10, SFPQ, CEP43, MAPKAP1, MAPKAPK5, RUNDC1, ABI2, RBM12, CHN1, PGS1, PREP, SMARCD1, INTS4, CAP2, RNF40, NSFL1C, TMCO1, EID1, ARPC2, IKBKB, TRAPPC13, ZCCHC17, RAB8A, WLS, LSM4, BNIP2, DDX42, MSMO1, CD2BP2, RBSN, RTN4, FZD6, PIGH, TXNIP, PCYOX1, TCAF1, CSNK1D, LRRC8E, PPP1CB, SPART, TMEM106C, WDR3, SIRAL1, WBP2, CHEK1, POLR3H, USP15, SFXN1, NIP7, DLC1, RPA2, ABI1, KDM6A, EIF2AK1, FXR1, ARL14EP, CHRAC1, SLC25A32, GCFC2, PLAGL1, SEC31A, AIMP2, KDM5C, FAM120AOS, PEBP1, FIP1L1, RHOT2, MTAP, STRBP, ZNF134, ORC4, ELP3, UTP15, UBE2N, TDRD3, ASTE1, CDCA7, RAB10, ITFG1, CCDC142, WDR82, NFATC2IP, DDX27, GORASP1, USP28, ATAD1, MPHOSPH9, PPAT, IPO13, CAMKK2, FAR1, PGM3, ZNF398, ANP32B, TMEM181, CUL3, C1GALT1, TMEM192, UQCRFS1, MACROH2A2, RAB3GAP1, TBC1D15, USP36, RSL1D1, SMARCA5, KHNYN, TMPO, CTBP2, OSBPL2, TAF3, NCAPD2, MEAF6, MYH9, IKZF5, RPRD1A, PATL1, HEATR6, SLC6A15, FAM199X, GLTP, MTNAP1, VCL, MAP7D3, SET, MGAT2, HNRNPLL, GNAS, SH3GLB1, NECTIN2, USP34, KIF18A, KCTD3, MRPS14, FAM171A1, RALB, NF2, PRKCI, DSN1, TTK, PEX19, CKAP2, AKAP17A, BUB1, SNX3, ANKRD36C, ADAM10, SLC35B1, SAP30BP, RPL13, MAP4, MTMR6, CDK5RAP2, ZDHHC9, AKIRIN1, DTYMK, WDR55, PDPK1, STK16, FEM1B, ETF1, DIS3L, PRPSAP2, DENND4C, UBA6, KCTD20, PIAS1, TDRKH, UBE2I, PPIE, TMBIM6, KNOP1, CES2, UBE2G2, DIDO1, RANBP6, ZNG1E, PIGK, EIF1AX, DDX46, UGDH, ANKRD11, CDC42EP4, FPGT, HELLS, H3-3B, PARP4, BTRC, DICER1, ZNF202, CCNT2, ACTR3, LIMS1, PPP4R1, SMARCAL1, PPP2R5C, WDR41, SF3A3, LAMTOR3, LUC7L3, PDIA5, SAMHD1, TRAF7, KDM4A, DNAJB11, CDS2, IGF2BP2, GPSM2, IPO7, PDIA6, PSMA7, ARHGEF12, EEF1B2, SOD1, WDR48, DCAF10, ATP6V0A2, PLEKHA1, NIT1, YWHAQ, COG7, SCYL2, ZXDC, ISG20L2, IRS4, RRM2, CYRIB, SDC2, RECQL, PRR14L, GIGYF2, PBK, EPS15L1, UQCRC2, IFRD1, AMD1, TLE4, SUMO1, PHAX, EIF4E, BBS4, DHX34, SLC7A1, SIN3A, PNPO, GTF2F1, BCL2L13, MPP2, SF3B3, XRN2, TOMM70, SETD6, TRIM33, CHST12, TSR1, PDHB, GPT2, RBM8A, BACH1, SLC33A1, NPEPPS, RASA2, ACAD9, STAT1, UNKL, KIAA1143, MTCH2, RAD1, ALAS1, PSEN1, CAPN7, CHORDC1, ABHD17B, PA2G4, CDC6, GTSE1, CCDC71, TUG1, RFC5, SERAC1, NDE1, SLC25A38, TBC1D9B, GPC4, AGPAT3, PPP1R14C, WDHD1, WAC, GAPVD1, STX6, AARS1, BTN2A2, BRPF1, AP1S2, PLPBP, COPS4, GGA2, IQGAP1, DAZAP1, ARL6IP5, NEK4, EML4, ACAT2, METTL14, OGDH, PAFAH1B1, FBXO42, DR1, MAPK1, AGBL5, VEZT, CLPTM1L, CAP1, GINS3, PHIP, ZNF354A, LIN52, YY1, CPT2, PCMT1, CEBPZ, JUN, MTHFD2, SPEN, LEPROT, UBAP2L, CLIC4, GDE1, PGAP4, EIF5, SYAP1, TIMM23, SLC2A1, WDR36, CGGBP1, TMED5, GTF3C2, GDAP1, ZWINT, OXR1, EIF1, DIMT1, ZNF589, NNT, BASP1, MRPL15, ITSN1, ARHGEF2, TMEM126B, CTDSPL2, PIGM, TMED4, STT3B, C9orf78, VAPA, CPD, RAB2A, PPIF, GMCL1, RUSF1, PLIN3, MRTO4, CCDC86, CDK20, WDR13, AARS2, SRSF4, MTRR, HNRNPA2B1, TIMP3, PPP2R1B, STC2, CCAR1, RMND5B, CALCOCO2, EIF2S1, SRSF3, ZBTB35, BMPR1A, N4BP2L2, CMTM3, VDAC2, POLR2E, MAPK1IP1L, ARIH2, RBM12B, SEC22C, DUSP22, TLCD3A, PSAP, KDELR2, CRBN, NXF1, NUP98, KLHL20, ZNG1A, RAB4A, NXPE3, TMEM70, LMBR1, ACSL3, CNOT6, SERBP1, VRK2, TXNL4A, RABL6, ATG4B, SLC25A13, RAD51, KYAT3, ATP6V1C1, CSTF2T, USP13, SYNCRIP, PIGN, PSMA5, KAT6B, SLC66A1, TSPAN6, MSTO1, PPP2R2A, HUWE1, CTR9, NOM1, C6orf89, HNRNPA3, CENPV, KDM5A, HSPA9, CDT1, EMC8, NUP62, TARDBP, UBE2J1, DSG2, ZNF644, CPSF2, AKIRIN2, RBM17, OAZ1, TMOD3, DUSP3, TANGO6, WDR35, C10orf88, CUL4A, CHAF1A, HSDL2, PDCD11, RBM7, TRUB2, FUZ, UTP25, ATP2A2, LSM14A, NEFL, TRAPPC8, SLC1A4, CCT4, CHTOP, XRCC5, EIF3E, ALKBH4, ANKRD28, GALNT1, DYNC2H1, EARS2, MIMS2, PAIP1, METTL13, RCCD1, PCMTD2, BCAT1, ALDH7A1, WDR26, TNPO1, RANBP2, OGT, IPO9, SMC2, MAP3K7, ELP2, RBM28, WDR73, GTPBP4, HNRNPA1, NT5C2, ITGA6, SRSF8, ALG1, NAF1, ELOA, GTF3C3, LEMD2, DHRS7, NUP160, PCNT, ANKRD13C, ALG2, BEST1, RC3H2, SWAP70, ASPM, FRAT2, CCDC88A, MECP2, GPX8, PAIP2, EIF4EBP2, RIOX2, GLG1, DARS2, PRIM1, FAM234A, SKIC3, WDR4, PRMT2, TM9SF2, MAP4K5, SGSM3, ZNF140, MRPS9, DDX18, RBBP5, THUMPD3, GALNT2, ME2, CTH, EXOC2, DPP9, NUP54, ACO1, COA1, ADK, YBX3, REPS1, IVNS1ABP, AKTIP, SPCS2, SLC71A1, USP10, IGF2BP3, GPBP1, SCRN1, TBL1X, NFX1, STK4, C19orf12, ABCD3, ERLEC1, TMEM123, JAGN1, KPNA3, ACP1, NET1, ANP32A, DESI2, PTP4A1, CTPS2, NOL8, SLBP, MCAT, RNF14, GNA13, NPAT, YWHAZ, USP11, AKAP1, NSL1, PTGES3, TSR2, CDCA2, CNN3, NUDC, DTL, ARPP19, GALNT7, ARPC1B, TTC3, SUDS3, FBXO38, UBE2K, LANCL2, STAU1, U2SURP, SLTM, PSMB7, PTPN3, TAF9, CNOT7, PTPN1, SART3, MED1, ATP11B, TNRC6B, NUP50, SKP1, DEDD, POLR2C, ARMC8, MFAP1, MIEF1, USP14, CLTC, TARS2, IRF2BP2, CDC50A, RTCA, NUP133, FMC1-LUC7L2, SRSF6, MYNN, ACTN1, POLR3C, DNAAF5, AFG2B, POLR2D, FAM219B, METTL16, TAPT1, PARP1, DYM, TMEM248, ATAD2, AP4B1, SREK1, SPTSSA, NKIRAS2, MED8, CEP70, TWSG1, PRKAA2, RMP64, TXN2, DFFA, SMYD4, GOSR2, CENPF, IREB2, STARD3NL, CCNL2, MAGT1, PBRM1, DBN1, DCLRE1B, SLC25A6, FKBP5, SPPL2B, EIF4A2, TARBP1, HP1BP3, SYNJ2BP, ODF2, CNOT1, ZNF451, MBOAT2, KLF5, ADO, RAD23B, IGHMBP2, HCCS, RND3, WDR1, SLC47A1, OGFOD1, PSMD7, LIMA1, PTPRF, POLR3E, CASP8AP2, PKP2, DEGS1, TMEM237, FNDC3A, MFSD8, TRMT1L, LSG1, NOL7, GNS, F2R, KLHL9, APP, MYO9A, PRMT3, GPR75-ASB3, DCAF8, MED4, GPD2, PGM2, HEMK2, PDIA3, MYH10, EIF1B, TMED8, CEP170, TBC1D23, TOB2, HSPA4L, LMNA, DNASE1L1, CLASP2, GPBP1L1, TRNT1, COMMD4, PYURF, NUDCD1, CLN5, DPYSL5, PPIG, RBMS1, STX18, NOL11, DNAJB12, AGTPBP1, HNRNPK, EXOG, CREB1, VPS11, DNM1L, MFF, DROSHA, PUS3, NDUFC2, AFG3L2, NUCLEOLIN, CCDC66, AGL, RRAGA, CSK, FAM204A, ARPC5L, PSMA2, EIF3J, P3H4, ZNF791, THUMPD1, MPHOSPH10, USP9X, DEK, GOPC, ADH5, ZMYM1, EIF2AK2, AK2, TMED10, GNAI2, AP3S1, B3GALT6, ZNF7, FDFT1, UBXN4, MRRF, CSNK1A1, BRAP, AASS, TRA2A, SPTLC2, QRSL1, SHMT1, HMGCR, ANP32E, RFWD3, ZC3H14, ALDH3A2, GSPT1, CUL1, CPSF6, ALDH6A1, MKRN2, PRELID1, ANGEL2, MLEC, MRPL44, BAIAP2L1, AIRIM, ZNF74, RHOT1, MAEA, ZMYND11, COPS6, POMT2, STRADB, DERL2, PCM1, PNPT1, INTS14, TMX4, RNF41, BEX4, PSMD12, GOLGB1, POGZ, LARS1, GPATCH1, NMD3, ZRANB2, OSBPL9, ERGIC1, KCTD7, RBM23, UGGT1, UHMK1, BTAF1, CERS6, SF3A1, TVP23B, ABT1, ORC2, LPGAT1, AGK, PNN, PSPH, TJP1, SNAP29, NAA15, C22orf39, EIF3A, FAM217B, MLF1, BCAS2, NUDT3, FBXW2, TAF1D, PLK4, ZNF48, FASTKD2, ZNF266, COPB1, CCNE2, CCDC47, HACD2, DNASE2, HAPSTR1, VAC14, CZIB, PPP3CA, AFDN, SOAT1, PSME3, MTDH, GRB10, CERS2, MRPS25, CPNE3, CCP110, CDC27, SNX6, DNAJA1, NKRF, CELF1, GTF2I, LRATD2, SAR1B, HDAC2, PSMD1, PRPF38B, FAM114A2, SZRD1, MED21, KRI1, HYCC1, SLC30A5, STX16, MTG2, DBNL, FBXO44, DLD, BBS2, TMEM59, VTI1A, UBR2, SCARB2, PPP1CC, XPO5, RECQL5, ZNG1B, DCAF5, PUM1, NIPAL3, ZNF24, TIPIN, BICD2, CDH2, ZNF503, BUD23, RFC4, ANKLE2, ICMT, ALDH9A1, CTNNA1, CYB5R3, RPN1, PI4KA, AIDA, PLRG1, NSD2, ERP44, HSPH1, RPL13A, CHD4, KHDC4, TMEM39A, RB1CC1, UBE2J2, CAST, MT-CO1, PROSER1, RANBP1, WAPL, CREB5, AMOTL1, SCAMP1, COX19, SLC2A8, TBC1D20, VRK3, TRA2B, MAP3K20, PRKRA, RNASEH2B, RPS19, MFAP3, PPIA, REST, DEPDC1, UCHL5, PHF10, METTL9, RITA1, CHD7, CWC22, TMEM33, ATF6, NOP14, IQCB1, GRSF1, UTP11, NADK, MAU2, EXOSC2, PRRC2B, SRBD1, AMOT, ORAI2, NKTR, AP5M1, ICE2, CRKL, TIA1, C11orf24, ZNF770, RSU1, PWP1, FBXO28, CYCS, TOP2A, CDIP1, NOAZFP, GPI, SERF2, DYNC1LI1, TIMM50, AGA, PSMD10, SMARCA1, MCM10, TUT4, PWP2, TPM4, RLF, CHMP7, NUSAP1, COCH, MTREX, CNOT10, STAU2, NUP214, PDS5A, TMEM38B, NSD1, TXNDC12, ZNF747, MBD1, NUP88, CAAP1, QKI, KLC1, DDX3X, PAPOLA, FANCA, SDC1, MTMR2, HNRNPH3, GTF3C1, ATG12, CBX6, DDX52, ZWILCH, DPH5, VAPB, SHQ1, UBE2V2, LRPPRC, CDK1, EBNA1BP2, PYGB, GID8, USPL1, ZNF143, UFM1, PTER, ARMC10, XPC, NUDT21, HBP1, WIPI2, PRKAB2, SERINC3, ATP5PB, SMARCC1, IDH3A, ARL2BP, RNF34, KIF11, IDE, CASP2, PPIL4, STAG1, C1orf52, SNN, MAPRE2, TFCP2, KCTD10, OSER1, CHID1, GPR107, GGA3, RAB11A, AK4, STXBP3, HIBCH, ACO2, QRICH1, TBL1XR1, TM9SF1, RFT1, SCFD1, GOLPH3L, FAM3C, SHMT2, RAB7A, MED23, RNF138, CLINT1, CANX, SQSTM1, ZMYM2, NAP1L1, DTNA, ASS1, UBE2D3, EIF2S2, ZBTB21, CDC25C, NT5C3B, NCBP1, CNBP, URB2, FAF2, SNX9, MYO6, SRI, ISY1, TM2D2, SEC23IP, RBM18, CBX5, PPID, PAK1, ACBD3, EWSR1, TFDP2, KPNA6, ANXA7, SLC16A9, ZC3H13, CSDE1, AP2B1, BAMBI, ZNF195, THRAP3, APPBP2, MRFAP1L1, GID4, TDP1, RFK, GMNN, FBXO7, ST13, TM9SF3, BAZ1B, ZNF207, NUDT15, NBR1, CISD2, BRAT1, ATPAF1, PHYH, NAMPT, CIAO1, HACD3, PPP2R5E, NUDT5, BRI3BP, APH1A, ANKFY1, UBAP2, FBXO21, HSPA14, RFC1, MRPL4, CACYBP, PLCXD1, RNF2, SLF2, ME1, MAT2B, ARF6, CRYZL1, DSTN, SEPHS2, ROCK1, NFE2L2, SPOUT1, RIOK3, LUC7L, PPP6R3, RAD18, DCAF7, DNAJA3, DIAPH3, TSEN54, PRDM4, FNBP1
